Paper: PMC11167610
Source: Rummagene, which extracts columns of genes from supplementary tables. Genes are given as human symbols even where the study used another organism, and not in the table's order.

Column: CAM4-13-e7389-s001.xlsx-Supplementary_Table3-Supplemental_Table_3_The_list_of_tumorigenesis-related_TR-_coding_genes
Genes (793): FAM9B GPRIN1 RAI2 TEX101 FAM241B RDH12 JCAD JPH4 ZWINT M1AP TENM1 TIMELESS ROBO4 TMOD1 FOXD4L1 KRT17 PLVAP IGF1 PSRC1 NFKBIE PLK1 ECM1 CDK2AP2 PDK4 GJB2 IL36RN HMMR RPL39L RBL1 SNX10 MEOX2 CYTL1 PTK6 ZNF681 PCDHGB6 RUNDC3B CIMAP2 RSAD2 EPB41L3 PLA2G4F LIN9 CSTA KRTCAP3 TIE1 H2BC11 ADAMTS8 C11orf91 CKS1B PODXL2 TRIM9 NLRX1 ASF1B ZNF385D CHRNA5 ACOX2 ANGPTL1 VAT1 OTC RNF208 CCDC87 RASSF6 PAX6 PRC1 SELP EYA2 DLGAP5 TK1 DIPK2B CPXM2 H4C14 FAM13C LIMS2 NHSL2 RAET1E UBE2C ONECUT2 CAB39L RGS11 MYBL2 GLTP OLFML1 CCM2L ARHGAP11A KCNN3 SHE TSPAN18 TMEM255B CCNB2 SPAG5 IL18 SLC34A3 OLR1 MYH11 DIAPH3 KCNJ8 ANK2 ABCA10 CENPN EVX2 PRSS1 SSTR1 LTBP1 PGM5 GFOD2 C2CD4D TMPRSS5 ELOVL3 ZNF426 PRUNE2 LPIN1 NFE2L3 H4C9 TOM1 H2BC9 MEIS2 JAM2 H2AC11 ABCD2 MEX3A DIXDC1 TRIP10 CREG2 NACAD CDCA8 XPNPEP2 EFEMP2 KIFC1 LDLRAD2 PKMYT1 SLX1B SDSL BLM CRABP2 DLG2 COL6A2 NUF2 EVA1A ZNF311 FAM25A ANO3 GPR17 NYAP1 DBF4 NEK2 HPGD LRRN4CL CCNG2 SBSN PADI1 CCDC188 HIGD1B ANXA1 CXCR2 SFRP1 EPHA10 CRISP2 CTSS DLL4 ST6GALNAC3 RASA4B ALOX15B GCHFR CDK1 NDC80 ZNF521 RANBP9 GRB14 SOD3 CENPH CMKLR2 SLAMF8 SLURP1 VIP PLAC9 NFASC IVL SPRR1A KCNN4 C1QTNF1 COX7A1 MIS18A KREMEN2 ADCYAP1 EAF2 ADAMTSL1 SBK1 AURKB LMOD1 KIF18A PDCD4 DNAAF3 NPY1R KCNG3 RNF223 ZIC5 FXYD2 SERPINB1 HDAC4 MEOX1 C12orf75 GNGT1 CALHM6 SDR9C7 RHPN1 MYZAP NCAPG2 KRT222 SCN7A RHEBL1 LGI4 TEDC2 CGAS CLDN5 PCDH10 HRK HENMT1 MARCKSL1 PCDHGA12 TYMS APBA1 DLGAP1 ZNF256 DKK4 SAC3D1 CA9 MAB21L4 E2F1 CYP4F22 KLHL4 ARTN ABI3BP FHAD1 ADAMTS9 MGLL HOXB9 HMOX1 STUM SMIM5 AGMAT BST2 TAGLN SLC18A2 MCM4 PADI2 KRT81 GALNT15 S1PR1 CTTNBP2 PMP22 EMCN PHYHIP ACTL6A VEGFD HOXB7 CDCA5 PTGER3 MYCT1 NKX6-2 CENPW MUC22 IFI30 MAP1A DAG1 LRRC4C CYP2C18 GJA5 SPRR3 ZNF367 AURKA TAL1 HASPIN OR2I1 GAB1 UBE2S ARG1 HSD17B13 MMRN1 RNF222 DNM3 CDH3 CCNB1 NCCRP1 PDZRN4 PTGDS MCM2 SLC27A6 SIX1 EDN2 CXCL12 CDCA2 SPON1 BMX CACNA1E PI15 RAD54L KDR WDHD1 IL1RN CDCA7 RMI1 AGXT PRSS27 H2BC5 KCNC1 LMNB1 HOPX ACVR1C ROPN1B DDR2 IGFBP4 PLEKHG7 OAS2 RFC4 TRIP13 FREM1 STMN1 NXPH4 LRP1B TOP2A FAM110D KAT2B MEDAG C1QB OIP5 IGFBP5 ART4 HSPB6 STXBP5 SIX4 ANLN FHL1 RPS6KA1 GPX3 B3GNT8 TFRC PIMREG FXYD1 CCL14 SERPINA3 ABCA8 COL14A1 MTFP1 ASPG ABLIM1 FCER1A GALNT13 DMKN ZC4H2 TGFBI ARHGAP27 ARHGAP6 ORC1 RBP1 BCO2 IFIT2 C1GALT1C1L MUCL3 SORBS1 JAZF1 GUCY2C ECT2 WFDC12 CD80 MMP11 ANKRD34B GJB6 OASL CYP2F1 RNFT2 SPNS2 KNSTRN MFAP4 C7 VSTM2B ANKRD31 AMACR PLEKHM1 UPK1A TP53INP2 LRRC20 SOX30 ESM1 WNT16 STON1 CELSR3 SYNPO2L GRHL1 GMNN SVIL CAV1 ISL2 NETO2 DCLK1 PCLAF PKD2L1 MUC15 PPL PAQR4 PCDHGA11 KIF14 TACR1 ENDOU ECSCR STAT1 ARLN KRTDAP CHRDL2 FNDC4 MYO1H WARS1 CCNE1 SPEG KIF20A LYZ MPZL3 ZEB1 CCL21 TNNT1 CDKN3 PLAAT2 KIF4A ESAM RIBC2 CDC6 ITIH3 H3C10 BNIPL CYP27B1 ERCC6L ERVV-1 FAM124B ZFPM2 PLPP2 CNKSR3 SLC6A8 RAD51 SHCBP1 MAD2L1 PLAU CBX2 KIF2C RELN FMN2 RECQL4 PSCA ACKR1 GAD1 AMTN C1orf74 INSYN1 SNRK FOXD1 SH3BP5 AKR7A3 CCR8 TTYH3 CRISP3 VSIG10L TNS1 MSRB3 APOC1 MCIDAS SYNE4 ARHGEF15 FUT6 CEACAM7 PTGIS H3C14 SYNE3 STIL CALCRL C1QC PTPRH HSPA6 KCNS3 H3C15 KLK11 MEIOB SP9 EBF2 TCEAL5 RNF180 HOXB6 RASL12 LDB2 GINS1 OLFML3 CA3 C1orf53 LYVE1 CHAF1B LSR S100A14 TPRG1 KRT4 PDE10A H2AC13 ENPP1 MYRIP CCND1 PDE2A DDIAS SOCS2 RSPO1 PYGM CRHBP SSC4D TONSL COL11A1 RBM20 AQP1 NTF3 GCNT1 POLR1G TPX2 LCN6 GRID2 SHANK3 RPE65 NCAM1 ADCY4 MYOM1 DHFR GRM7 MMP3 IL22RA2 STRIP2 CLEC1A KIAA0232 TDRD10 LRR1 CD274 ADAM12 NRN1 IL23A OTX1 PIM1 ADH1B CXCL13 KLF4 KANK3 CCNO HJURP NPY5R CLEC11A EPHB2 RUMY2 DSG1 APOD CACNA1H ISG15 CRYAB MAL TM4SF19 KRT13 MANEAL SMPDL3B FEN1 ADGRB3 ST3GAL4 CLIC3 ADGRL4 SYNPO2 RBMS3 PTAFR BNC2 RIPPLY3 PLOD2 HRCT1 MUSTN1 SH3BGRL2 MND1 GPR19 SLC26A9 CD300LF TGM5 TMEM40 CPXM1 PDLIM2 FCGR3A MUC21 SLIT3 DCHS1 MELK CDH18 RSPO3 TRAF4 TCP11L2 DES PRSS3 DEPDC1B PCDHGB3 RECK TTK TMEM132A NKX2-3 CNIH2 MNX1 CD300LG KCNJ3 ATAD2 RIMBP3 S1PR3 ATG9B GSTA4 SPARCL1 CAVIN2 SVEP1 AOX1 KALRN RAB3IP SASH1 VWF IL12RB2 SPSB4 TEK GCOM1 MAP7D2 CADM3 RASGEF1A PRKN CABLES1 CIDEA ZIC2 CRCT1 HMGCS1 NUSAP1 WT1 DISP3 ATP13A4 TLX3 TCHHL1 PRIM1 ME1 CHRDL1 CYYR1 DEPDC1 HOXC10 FLG2 SDC2 XPR1 SLC10A1 ARHGEF25 DMRTA2 GDF7 EGFL7 NOSTRIN PPP1R12B PCOLCE GALNT6 SYNGR3 PTPN5 GJC2 KRT7 GPM6A MDK GZMB NPR1 ABCC9 PCNA SPINK5 GBP5 FBXO41 KRT78 PLIN4 SPOCK2 SH3GL1 DTL CCDC60 RAD54B DCUN1D3 MAOB RUMY4 EXO1 ADAMTS1 CHEK1 IRX1 AOC3 KIF23 HSPB2 NQO1 PLN PRDM13 BOC RASA4 LCN10 CCL20 UPP1 EBF1 C8orf88 PDE7B FMO2 MMP9 HLTF HOXC9 SMC4 FHL5 MATN2 CENPA SRL HMSD DOK6 COL1A2 GHR KPNA2 WASF3 SNTG2 TDRKH GALNT5 DCN COL9A2 DOCK9 GPAT3 DMRTA1 IQCN TMEM171 NOS1 SLC2A1 ADGRL3 IL4I1 EXOC3L4 PDE1C CNFN CKS2 CDC20 SSC5D HMCN2 RAB3C DDAH2 ALOX12 ADAMTS5 PCDHGA4 RRM2 MEST TCEAL7 ADAMDEC1 CPQ SYT9 ARC HORMAD1 CENPF STAB2 ADAM8 TFR2 PPP1R3C EPS8L1 KLK12 HMGB3 UHRF1 EMP1 FEZF1 RHOJ PTTG1 PSTPIP2 BATF2 MT1A PDE1A GPAT2 AIF1L ANKRD35 USHBP1 BIRC5 OTOP2 SCEL LAMC2 RERGL DHRS9 DSG2 ZBED2 KLK13 CNRIP1 SPINK7 FCHO1 EGLN3 GRIA3 NEXN MMP10 MXD1 ACTA2 TMPRSS11B TRPC6 OCIAD2 CLEC3B SGO2 NECAB1 ATP2B4 GALNT14 GFRA1 CLSPN CNN1 ETV7 CRNN FBLN1

Column: CAM4-13-e7389-s001.xlsx-Supplementary_Table5-Unnamed_1
Genes (268): SCN2A TRPC6 KCNJ4 TRPC4 HCN2 KCNH8 KCNK4 ASIC3 KCNK13 ANO9 ANO10 VDAC1 CATSPER1 SCNN1G ITPR2 AQP12A ANO1 LRRC8A GABRB1 CACNG5 ANO8 GLRA1 GABRP CACNA1C GABRA5 TRPV6 CACNB2 KCNT2 P2RX7 GABRB3 GRIA2 HTR3B SCN3B KCNV1 CACNA2D4 KCND1 BEST2 GRIA1 TRPM7 KCNN1 CACNA1D CHRNG CHRNA9 CACNA1I GJA1 CATSPERG HVCN1 ITPR3 KCNC3 KCNK7 CACNA2D1 CACNA1A KCNJ14 TRPM4 CATSPER3 CATSPERZ KCNS3 KCNJ2 KCNS2 KCNB1 KCNH7 CACNG2 KCNJ9 GABRB2 CACNA1H GJB2 MCOLN2 CLIC5 CACNG1 CACNA1B AQP3 SCN11A KCNN4 TRPM1 HCN3 GRIK5 CHRNA5 GJA9 CLIC6 GABRA1 GRIK4 BEST4 CACNG4 KCNK15 CLIC1 GABRG2 CATSPERB CLCN3 AQP12B GABRA6 KCND2 CLCN5 KCNK6 RYR2 KCNK3 CLCN7 KCNK10 BEST1 KCNG4 SCN1B TRPC3 CHRNA2 KCNA6 KCNJ8 CATSPER2 KCNB2 GRID1 GLRB GRIA3 P2RX5 CACNA2D2 CHRNA10 NALCN GABRR2 KCNMA1 CLCNKA CNGB3 TRPV3 CACNG7 GABRG1 GJB5 GRIN2B CATSPERD CLCN4 CHRNA3 CACNB1 TRPC7 GJE1 GJB1 KCNG2 SCN1A GRIK1 KCNK5 GRIK3 GRID2 P2RX3 CACNA1F AQP5 MCOLN3 ANO5 KCNQ5 KCNU1 KCNQ2 GJA10 KCNH6 KCNG1 CACNA1G SCN4A KCNV2 GABRE KCNJ6 KCNQ4 GJC2 CATSPER4 AQP1 CACNA1E TPCN2 GRIN3B CNGB1 KCNN2 LRRC8E SCNN1B GABRA2 GABRR3 KCNJ16 ANO4 KCNH3 HCN4 KCNJ10 PKD2L1 CNGA4 MIP GABRA4 GJC1 AQP4 GRIA4 RYR3 GRIK2 GRIN2A SCN10A SCNN1D TRPA1 GJB7 GLRA3 KCND3 KCNH1 CACNG6 TRPC1 SCN4B KCNK9 ASIC2 AQP11 KCNQ3 CLCN6 ITPR1 PKD2 TRPV4 KCNH2 SCN9A CHRNA4 KCNJ13 GABRA3 RYR1 CHRNB4 ANO6 GABRD CNGA1 KCNK18 ANO2 BEST3 ZACN KCNC2 GRIN3A TRPV2 CHRNB1 HCN1 ASIC1 KCNA2 GJB6 GJB3 GLRA2 SCN3A HTR3A KCNQ1 KCNF1 GJA5 PKD2L2 KCNT1 KCNJ11 GABRG3 CATSPERE CHRND CHRNB3 CLIC2 KCNC1 KCNJ3 AQP2 CACNB4 TPCN1 CHRNA1 GABRQ KCNC4 KCNK17 CFTR TRPM3 P2RX4 LRRC8B VDAC3 ASIC4 TRPM5 CLIC3 CNGA3 AQP7 KCNA4 CHRNB2 GABRR1 GJD2 P2RX2 KCNS1 ANO7 GRIN2C TRPV1 CLCN2 LRRC8C AQP10 GJA4 KCNG3 BSND

Column: CAM4-13-e7389-s001.xlsx-Supplementary_Table8-Supplemental_Table_8_The_list_of_the_correlation_within_protein_coding_genes_related_to_ICTR_lncRNA
Genes (349): MAST1 SLC6A17 PAPOLA ALOX12 PABPC5 ARGLU1 SCAF11 PPP1R3C PCSK2 BEND5 DACT3 WRN TXNL1 ZEB1 UBXN4 FBXL22 SUPT16H RIMS3 PTGER2 TUBB3 EMCN KRR1 TCEAL7 L3MBTL3 SPRR3 ATF6 ROCK1 LRRN4CL DCUN1D1 OLA1 NKAIN1 TRIM9 NOVA1 EPB41L2 AP4E1 ZNF835 TAGLN3 HSP90B1 TOP2A CCDC47 SPTBN4 TAFA5 MGP RAB3IL1 CDC5L SCLT1 NRP1 MORF4L1 NSD1 BLOC1S5 BRSK2 DDX46 ITGA8 FCHSD2 DENR KLKB1 PDS5B PDGFRA PRSS27 MRPL19 CDH11 ZSCAN1 HABP4 KCNN1 DFFB CRMP1 PDE1A PDZRN3 LRRC32 EFEMP2 GCFC2 RSRC1 CTSK BLTP1 MSL1 CHGB HNRNPK HIC1 CNPY4 NSA2 SCAF8 JAM2 CDHR1 TANC1 MTRFR RBM6 IFT38 OPA1 TIMP2 MYL9 CPSF3 ECSCR ARHGEF25 PHLDB1 NUF2 LHFPL6 MAL FKBP7 IRAG1 KIF5B ABCE1 HOOK3 B4GAT1 SLC17A7 PDZRN4 ANAPC1 PABPC4 GART SSX2IP CNFN ITGBL1 DACH1 CEP170 TERF2IP KRT76 AOC3 CABP2 CFAP36 GRM6 EEF1A2 RFC1 COMMD2 C8orf48 PCP4 SRBD1 CABP7 MMP2 RWDD4 CRX FSD1 ZBTB1 TAF2 SDC2 ERCC6L2 TRIP11 CRNN BSN CYYR1 ZNF502 NKAPD1 ATP6V1C1 ASMT ANTXR2 COPS4 RCOR2 MDFIC TAGLN LDB2 NXPH3 LUC7L EBF1 MAP6 HPCA ACTA2 ZNF280D TPM1 FHL1 DBF4 PNISR APCDD1L HOPX UGGT1 ADAM29 UPK1A BMERB1 TK2 NISCH CHRD UHMK1 CALD1 ZNF536 TACC1 CEP350 HAT1 RAP1GDS1 SNX10 SLC25A12 DDX20 ZNF583 VPS41 TSPOAP1 RAD9B EFCAB11 PUS7L FBLN5 WDR83OS GADD45G RHCG ELAVL3 TMEM87B TMCC2 MASP1 KCNH2 ACTL6B TASOR EMP1 NUP133 POMP HDIP1 KTN1 NT5DC2 KRT13 CCT8 PKIG STK3 DAAM2 COLEC12 DBT FBXO10 EVA1B ADCY4 ENDOU NUCB2 ZRANB2 RBBP6 POLR2B DDR2 KPNA5 SDAD1 SEC63 NHLH2 PRELP LARP4 AFG2A KLK13 FILIP1L DENND2A PIGBOS1 PKN2 OLFML1 NOL10 GNAO1 FGF9 DDX18 STT3B COX6A1 LHX9 GOLT1B IWS1 GNGT2 CCDC7 MPHOSPH10 MYL3 NCCRP1 ZNF366 MSH3 COL6A3 CYS1 ARPP19 RNF222 NOSTRIN CDYL LTV1 HSPA12B SPRR2A COIL BAZ1B EHBP1 IGFBP7 SCO1 VRK1 PLVAP GABRG2 RABEP1 DMXL1 ARB2A TLN2 FOXL2 GPN1 LASP1NB SRSF3 DUSP3 JMJD1C H2BC18 CYRIB CACNA1F TASP1 PCBP4 RUNDC3A WASHC4 RAMP2 KCNMB1 MXRA7 DNAJB9 FRMPD1 NBN MAB21L4 ABCG4 SMARCA5 TCEA1 SRSF10 FAM110D PRRX1 LRPPRC ZNF521 VSIG10L SPAST SYP RPAP3 DIPK2B SLC4A1AP MICOS13 RTL5 USP13 CNRIP1 MYCT1 NMD3 KANK2 FOXL2NB VSTM4 SARNP G3BP1 CHD2 FBN1 SERPINF1 PRPF18 RPRM TMEM200A CSDC2 GPBP1 YES1 DLD SLC27A6 RHOBTB1 LMOD1 DNTTIP2 IFT74 APLP1 NCBP3 GMPS ITGA11 MTF2 SPINK7 TRIM4 CCDC117 CLXN CCDC43 TCF23 HSPB7 IFTAP SHOC2 MAP3K2 AIDA MRPS35 SMIM5 PDGFRB CEBPZ GSG1 SCFD1

Column: CAM4-13-e7389-s001.xlsx-Supplementary_Table8-Unnamed_1
Genes (370): OLFML1 IFT74 GRM6 ELAVL3 KRT4 VAMP2 MAP6 KLK11 ECSCR RAMP2 ADAMTS10 JMJD1C TCEA1 TERF2IP NOSTRIN AP4E1 PKIG CDH11 SSX2IP CCDC117 ABCE1 HIC1 TASOR GPN1 ZNF280D ZSCAN1 DCUN1D1 CCDC47 ITGA8 ZNF521 ZNF181 VRK1 TAGLN3 NMD3 DDX18 BLTP1 EHBP1 ADGRL4 DACH1 NTRK3 RPRM GADD45G SLURP1 COPS4 BLOC1S5 DNAJB9 DMXL1 ROCK1 PCSK2 JAM2 ITGA11 COLEC12 IGFBP7 PCP4 CSDC2 EGFL7 PHLDB1 PIGBOS1 SCAF8 OPA1 IWS1 PDS5B FKBP7 NRP1 CABP2 DBT ATCAY GPBP1 CHGB CDHR1 RABEP1 MAB21L4 SPAST SRBD1 RFC1 VSTM4 HSPA12B PUS7L EBF1 RBBP6 ADAMTS2 RAP1GDS1 ITGBL1 CPSF3 STK3 UHMK1 BMERB1 PDZRN4 CRX ASMT SUPT16H ARHGEF25 CLEC3B NSA2 COMMD2 ZBTB1 DBF4 RTL5 LHFPL6 BEND5 HABP4 TMEM87B TANC1 ZNF536 NOL10 PABPC4 GPX3 LHX9 HDIP1 FCHSD2 NUCB2 NSD1 RIMS3 CALD1 CDC5L TOP2A CFAP36 SERPINF1 FBXL22 HSPB7 SCLT1 CEP350 FOXL2NB HOOK3 CHD2 ATP2C1 SYP IFTAP EFCAB11 RUNDC3A CASTOR1 MYCT1 SARNP EMP1 ERCC6L2 HOPX SCFD1 MTRFR TCF23 RNF223 HAT1 TSPOAP1 TMCC2 MAST1 GFOD2 RARRES2 FRMPD1 FYN CYRIB PDZRN3 SRSF3 UPK1A MRPL19 LTV1 POLR2B CHRD KRT76 SLC27A6 SNX10 NXPH3 CLXN SMARCA5 SCAF11 GNAO1 WASHC4 SDAD1 CNFN EMCN MDFIC ECRG4 DDX20 NHLH2 ZNF366 KRR1 MPHOSPH10 TRIM9 TUBB3 GABRG2 IFT38 FILIP1L EPB41L2 DENR RGN CDYL VPS41 MXRA7 CEP170 TAF2 FANCL ARB2A GOLT1B CYS1 NCCRP1 ACTA2 PPP1R3C KANK2 RWDD4 DENND2A RHCG GDI2 CACNA1F PRPF18 ABCG4 PKN2 MORF4L1 WDR83OS MSL1 GNGT2 TLN2 SPRR3 LMOD1 COX6A1 KTN1 EVA1B RAD9B H2BC18 CCT8 VSIG10L ZFP82 ZNF502 PDGFRB COL6A3 ZNF835 DLD PDE1A HSP90B1 CABP7 LDB2 NBN KLKB1 KPNA5 ARPP19 MAP3K2 TAFA5 LARP4 PCBP4 KIAA1755 BSN CTSK AFG2A CNRIP1 MYL9 EEF1A2 STT3B SPTBN4 USP13 BRSK2 BAZ1B NKAIN1 CD177 NOVA1 NKAPD1 TIMP2 UBXN4 TPM1 DFFB MAL ATF6 NUP133 FOXL2 SPINK7 PNISR CRMP1 PRELP C3orf18 TRIP11 MEIS3 MYZAP MYL3 HNRNPK DNTTIP2 SPRR2A PRRX1 UGGT1 GSG1 DACT3 LRRC32 TAGLN NCBP3 ATP6V1C1 AIDA PTGER2 PCDHGA2 PRSS27 PABPC5 G3BP1 MMP2 MSH3 CRNN ENDOU RCOR2 SLC6A17 SPNS2 ANAPC1 SHOC2 DAAM2 LUC7L ANTXR2 NUF2 DDR2 SCO1 SLC17A7 MRPS35 TASP1 APLP1 KRT13 TK2 RHOBTB1 SMIM5 CCDC7 SEC63 TCEAL7 ACTL6B TACC1 TRIM4 ARGLU1 MTF2 TMEM200A B4GAT1 EFEMP2 OLA1 CEBPZ SLC4A1AP FAM110D AOC3 SDC2 FHL1 KIF5B RSRC2 RBM6 ACVRL1 SRSF10 KCNN1 KLK13 RNF222 C8orf48 WRN HPCA FGF9 GCFC2 FBN1 FBLN5 LRPPRC RSRC1 FBXO10 LRRN4CL MGP NT5DC2 DIPK2B COIL PDGFRA YES1 KCNH2 SLC25A12 KCNMB1 RAB3IL1 RPAP3 L3MBTL3 MASP1 FSD1 DDX46 ZRANB2 CYYR1 PAPOLA CCDC43 TXNL1 IRAG1 ZNF583 CNPY4 HIGD1B
